Gene lists read by software from the paper's tables and supplementary files (Rummagene). Names were converted to human gene symbols, whatever the organism studied; row order is not kept.

Genes (15): AK2, AK4, AK5, CAMTA1, CASP9, CASZ1, CDA, CHD5, CMPK1, CTPS1, DPYD, KIF1B, MTOR, NT5C1A, TP73
Column: 41420_2022_1254_MOESM1_ESM.pdf-10-Unnamed_0
Caption: thymine nucleotides, which in turn are precursors for UDP-sugars, phospholipids, RNA and DNA (Fig. **S1**)  Supplementary figures and tables

Paper: PMC9691752
